Paper: PMC9791140 (part 3 of 3)
Source: Rummagene, which extracts columns of genes from supplementary tables. Genes are given as human symbols even where the study used another organism, and not in the table's order.

Column: mmc1.xlsx-Table_S5-Supplementary_Table_5_Diffenentialy_expressed_genes_between_epithelial_cell_type_of_Epi-1_and_Epi-2
Caption: 1, A. The clinical characteristics and endoscopic imaging of these patients are shown in **Supplementary Table 1**  Supplementary Tables 1-8
Genes (2315): SZT2, CRIP1, ACTR2, EHF, ENTPD8, SNUPN, CLSPN, SF3B5, PA2G4, NBEAL1, AMD1, ITLN1, UPF3A, MAPKAPK5, NRIP1, GSS, SMTN, SIPA1L1, EXT1, ARL8B, TYMS, SLC25A45, LRRCC1, FMN1, RAP1GAP, HNRNPA1, FTH1, BCL2L12, SLTM, OAT, FOXA1, TXN, SERPINH1, CXADR, CCDC171, RTN3, CNTROB, TRAM1, IRF1, ARPC2, ATP6V0D1, CEP55, H1-10, SPPL2B, IFT172, KIF20B, MNX1, TMEM45B, PYCARD, CDC20, ATG16L2, MPHOSPH10, KDM4C, ADGRG6, MYO9A, SLC26A3, EMP1, TMEM167A, CCNE2, NT5E, CHMP4C, CES2, GTSE1, RAB3IP, RBBP4, UPF2, NUCLEOLIN, RIPK3, S100A4, TARS3, CCND1, PPP1R3E, TRIM41, RBM15, KIAA0586, CYB5R3, SAP18, UBE2B, KANSL2, GPS2, HNRNPD, BRD8, RNF169, PTTG1, PRSS22, TCF7L2, ACBD6, S100A13, INAVA, SGK1, C11orf86, CDC34, MAFA, PRSS8, OTUD6B, PLAAT4, SIPA1, CAPRIN2, KCNK6, HIGD1A, ONECUT3, LGALS3, ZNHIT6, SNRPA, ABCG1, HIF1A, NEDD4L, CDHR5, MCL1, HES6, OSTF1, CASP8AP2, ATXN2, TMEM37, PPA1, PIK3R3, ACAT1, CD2AP, IL2RG, HSPA8, THBS1, PMEPA1, GPRIN3, ZC3H14, PJA2, MAP2K2, MRPL12, AHCY, ORC2, ANXA11, IER3, SRSF11, PERP, PKM, CCDC124, SCD, GFM1, RND3, UFC1, BAIAP2, POLG2, ZNF704, AHI1, NEK8, PMS1, BAX, ILF3, PTGDR, MVP, HOXA3, OLFM4, GFER, CACNB3, GBA2, SLC1A1, PPP4R3A, C6orf62, IGBP1, ATP10B, GLRX, TIMM10, CITED2, DYRK1A, RNF7, MSRB2, SETX, TONSL, DDX24, PLIN5, NOPCHAP1, PRR13, SDCBP2, TCIM, TPM4, HTATIP2, SAMD12, SLC38A2, CEBPD, EIF3E, SENP6, REL, HMGB3, SUMO1, DHFR, CEP295, SRSF10, EIF3H, RHOC, PAXX, DHRS4, DEFB1, NCOR1, CDK11A, ARRDC3, NDUFB7, HOXB6, BCAP31, ABHD11, FLNB, AIFM3, CDK10, ARIH1, REEP5, TMEM141, PDE4DIP, SLC37A4, ZFP36L1, ASCC3, ECSIT, TMBIM6, ARHGAP44, KIF22, AFMID, DAB2, GPT, ORC6, H1-5, NUDT14, PPP1R10, FZD5, PIBF1, ABR, TBC1D22A, MAN2C1, MMP7, TIMP2, CDCA8, RIOK3, TST, NBPF14, ATP6V1D, MKNK2, PRP4K, BAZ1A, MSMO1, TRMT11, PRSS3, FABP1, ALOX5, HAUS3, CCDC88B, FAM114A1, SPATS2L, TACC3, CTTN, TSPO, HSPH1, CHMP2A, DDX39A, SIRT6, CNOT1, RAD51AP1, RAB11A, CHD7, HLA-DRA, PPP1R15B, GMNN, TUT4, MT2A, PDCD6, PTBP1, PHAX, ABTB1, TSC22D1, CACNA1D, ATF7IP2, SLC6A14, LIMK2, HMGB1, PRKCA, USP24, GSKIP, ITSN2, TLCD2, CHPF, ZDHHC3, INTU, C19orf53, FAN1, RNPC3, DIAPH3, ZNF644, MGLL, LGALS1, CCDC107, NDUFS1, TUBB4B, TMBIM1, GSTK1, PSAP, CDK1, BAZ2B, FAM111A, JUND, AMN, ARID1A, RBM25, SPAG9, NDUFV3, ASH1L, UBALD2, PARP1, USP3, H1-3, NFKBIZ, ZBTB10, FOXA3, MIS18BP1, EIF4A2, PABPC4, TNFRSF1A, ARHGEF1, NUCB2, ZNF91, METRN, BAK1, KCNQ1, ARFGEF3, RNASEK, GTF3C6, BAZ1B, MXI1, EGR1, YIPF4, VDAC2, NANS, C19orf33, RESF1, GRPEL1, TCN2, EEA1, MYO5B, ZFP36L2, BAG3, LAMTOR5, SNORC, UBL5, ARL6IP5, DGLUCY, GGT1, STARD5, LRP1, CLTA, SLF2, ABHD17C, U2AF2, DDX5, VAMP8, TRIM24, BMP4, SYNE2, WASHC1, SELENOP, NDEL1, CFB, BUD23, ANP32E, SRSF5, RABEP2, REV3L, ARRDC1, ATP5ME, RBM5, YME1L1, DPP7, FKBP8, ZC3H12A, KMT2E, PRPF38B, CDH17, KLK10, ZNF407, MT1F, MGST3, CHP2, LCN2, DAZAP1, DCXR, MRPS5, EHMT1, LRBA, TMEM63B, CTSD, RABEP1, PRRC2A, EPB41, MAP2K6, EPB41L5, STX3, DHRS7, SNAI1, ITM2B, SLC6A20, DIP2A, SEC61B, USP10, CEBPB, PBX1, TRIM52, DDX11, CEBPZ, CLU, PNP, SATB2, GIGYF2, PEBP1, PPP1R11, VPS36, PLK3, KDELR1, ABHD2, VAMP5, RBBP6, FAM177A1, TRIO, COPS9, LRRFIP2, HOXB5, CD99, SPIRE1, LRIG3, PIM1, H2AC12, NCAPD3, NOLC1, AHNAK2, SAP30, SORBS2, EPC1, MTRFR, SUB1, WRN, MET, H2AZ2, LIPH, ARL8A, TPT1, MLEC, HLA-B, ANKRD36, ITPR2, HECTD4, RANGAP1, RDH10, CMPK1, POLE, ITFG2, CHORDC1, LEPROTL1, NDUFS6, TK1, ERICH1, NLRC5, SLC29A2, CDHR2, SERF2, BKGD, RCC1L, PRPF40A, MYO15B, MEX3C, APOL1, TDG, RSBN1, BRD10, UQCC2, CTSZ, ING5, VILL, RAB7A, PPDPF, RAD21, H2AC16, TSG101, CA1, H2AC25, POLD3, PPP1R15A, CATSPERG, LAMTOR2, MYEOV, CEP83, KRT18, MID1IP1, RSRP1, CLRN3, AGFG2, NACA, ANXA10, PTCH2, PPM1B, ERO1A, BRWD1, HMGN2, SMPD1, ZNF830, GNL3, SDR16C5, TFF2, HNRNPA0, ARID4B, CBFA2T2, TPP1, ATAD2, SHPRH, TRPM7, POLR2B, TMSB4X, ATP5F1D, NEMF, NUAK2, CLIC1, IVD, YIPF3, NEU4, RBM6, SP3, NR2F6, BROX, CSKMT, DYNC2I1, MED29, ID3, PRELID1, POLE3, AKAP19, KRIT1, RALGAPA1, MAPK8IP3, SMG1, PDXDC1, CHEK1, PARP4, CD74, TMPRSS2, ATF7IP, ALDH7A1, GIPC1, CLK1, PCF11, NR4A2, HNRNPA2B1, KRT20, HMBS, SRRT, GTF2H5, CSNK1G2, MECOM, EDF1, CKAP5, FBRS, SGO1, TSPAN1, RHBDF1, MDN1, SPRY4, BPTF, LAMB3, PPCS, FOXRED1, PKD1, S100A6, NFKBIA, BTNL3, AP3B1, NOP14, SREK1, SUMO2, B3GNT3, SLC9A2, SLC4A4, PAWR, CACYBP, ZNF622, CXCL3, ATP8A1, ZFAND2A, FABP2, GNG5, ARL1, NSD1, NQO2, SUPT5H, RRM2, GTF2A1, SRRM2, THOC3, FARP1, ANXA1, CBX1, TGFBI, ATE1, SHC2, DYNC1H1, RGS16, DDX56, NQO1, FXYD5, CDCA7, MAML2, H3C2, TM4SF20, SDC1, PSORS1C1, SCLT1, DUOXA2, NIPBL, SLC39A4, NDE1, HOOK2, H2AZ1, NPIPB15, YTHDC1, COXFA4, CCDC68, MXD3, KIFC1, CDH1, FRYL, SNX9, PGM2L1, FBXO25, DDX50, FOSB, GABARAP, CYCS, MAPKAP1, HMG20B, WNK4, PPIC, CTSS, DOP1B, TIMM44, PTP4A2, BEX3, HERC2, TNFSF10, CIAO2B, C15orf61, CXCL1, CD68, CHCHD3, COX7A2, ADIRF, ATM, SPEN, FUOM, NSUN6, HADH, GSTZ1, ESCO2, UBE2C, GPR15LG, JMJD6, POLR2A, RETREG1, ZC3H7A, LBR, CERS2, SECISBP2, TAF15, TPM3, DENND2B, GABARAPL2, TRAPPC9, RHOT2, TCF12, FRAT2, PHYH, MT1E, DHX16, APPL2, TMC5, CHD2, CAPN2, HMGN1, H4C8, ARL6IP1, CAPZB, ECT2, FAAH, CCNB1, GOT1, CEACAM1, C1orf116, FLNA, ACYP1, NUP214, NAA15, ZDHHC23, RGP1, TNIP1, SUCLG1, HAGHL, PAQR8, MEF2A, CEP350, IWS1, SHMT1, TAF11, TPM1, TM4SF1, PIK3R1, SLC2A1, ISOC2, LSM5, STPG1, PLA2G2A, SFN, RIF1, NXPE1, CENPC, PITX1, TIPARP, EIF4G2, INO80E, FASTK, ARHGEF9, MDM4, SERPINB6, ELF2, SETDB2, RNF181, RTKN, ATP2C2, ME1, CPD, MAOA, PLCD3, MYRF, ARSA, C1orf210, HOXA6, MRPS7, BHLHE41, PRR14L, SCARB2, NR2C1, AGR2, BCL2, UHRF2, MYH14, PHF3, REXO4, CLDN23, NDFIP1, PARP12, TOB2, HEXIM1, VAMP3, VWA1, N4BP2L2, SLC1A5, MDK, ANXA5, ASCL2, CRB3, TBCE, DDX21, ZNF771, C21orf58, DALRD3, PPARD, KPNA2, SON, HNRNPM, NCAPD2, TP53I11, SLC39A14, GADD45GIP1, TJP3, GPR153, SMARCA5, PAICS, PDCD11, KLK11, USP47, NUPR1, R3HDM2, BLCAP, TMED9, ACTR10, SORL1, RRM1, SLC7A8, RTF1, EIF3A, KRI1, SLC25A25, HMGN5, TCF25, G2E3, NEO1, SAPCD2, CENPF, S100A11, MRPS26, LYPD8, FOS, COQ7, FBL, RBM17, SRSF3, KANSL1L, AP3S1, RUSC1, MACROH2A1, BLTP1, FAM53C, CEMIP, TMEM59, DSC2, ISG15, STAU1, CD164, SH3GLB1, MTOR, EPHX1, SERINC1, HLA-A, MYOF, IER5, MCM4, URAD, SETD2, SH3BGRL3, ATP5IF1, RER1, SERBP1, GDA, SH3RF2, TUBGCP3, ATP1B3, ANKRD40CL, MBD4, MMP24OS, NSRP1, UBTF, CTDSPL2, LUC7L3, NPDC1, PRRG2, CCL15, DDX27, CENPU, DUSP2, NDUFS7, CPSF1, EPCAM, RHOG, RGS2, SH2B1, SMG6, QSOX1, DAD1, NFATC2IP, MBNL1, SMCHD1, ENAH, HP1BP3, FOSL2, CCDC137, SLC25A19, ARHGAP4, ANKRD11, CFL1, HUWE1, CYC1, GEN1, TXN2, B3GNT7, CD59, PPP1R9A, H4C3, PLAC8, NCOA4, CHDH, CHD6, CCHCR1, IGFBP2, MPHOSPH8, FAM120AOS, SAT1, ZCCHC8, TOGARAM1, FASTKD1, CEACAM6, ARF1, PTK6, BTNL8, ANAPC5, MYCL, COIL, SRSF2, NUSAP1, MYL6, CTSA, EFHD2, MTREX, LMTK1, TOP2A, VNN1, PLEC, SAFB, RASSF1, TXNDC16, SIAH1, GNA11, IFNGR2, CDCA3, HPGD, HSPD1, HSPE1, CCSER1, DDIT3, SF1, ARFGAP3, PLCE1, NDFIP2, MYCBP2, SLC5A3, DMXL2, COMMD6, YJU2B, THRAP3, H3-3B, PARD3, CAPZA2, CLTB, DDX3X, USP15, TTF2, KITLG, TNRC6B, CEP192, HES2, TYW1, GUCD1, LRIG1, CLIC3, RAPGEF5, CEP152, MGST2, PCM1, USP34, PPP1R13L, FABP5, IFT122, CSPP1, F11R, HSP90B1, SACK1E, HMGXB4, CRYBG1, SEM1, LAMP1, ID2, SMC1A, ATP1A1, PLK2, H3C10, CYBA, GSTP1, OCIAD2, SRPK1, TRA2A, MLST8, MYLIP, ARPC1B, PURB, TMEM50A, CCNI, RAB3B, VSIG2, CCL20, PBRM1, CYSTM1, HMMR, NRARP, USP8, SPINT2, PCSK5, CDKN1C, ACADS, RAD9A, PTPN4, RNPS1, S100A16, VPS13B, DEPDC1, MT1H, RBMX, CYP2S1, ANTXR2, NUDCD3, SRP14, MUC13, HERC1, RBM39, NOS2, PHGR1, ACSL5, VPS13C, GNB1, ZNF106, MRPS25, PRSS23, SLC17A5, PCLO, BOLA3, ITGB3BP, PLCG2, SMC4, ANKRD26, TMEM127, LAMTOR1, LMNB1, TRAPPC1, CKB, SESN1, ADI1, PER2, CHP1, EIF4EBP1, ANKRD36C, CDC42BPA, MCM3, HIVEP1, LRG1, NAALADL2, PWWP2A, PPP6R2, MUC2, ATP6AP1, NPC2, DPP4, DBNL, VRK1, MAML3, ACTB, SPIDR, GRHL2, B4GALT1, SMARCC1, HERPUD1, MAZ, AGR3, CTBP2, ANXA4, PDLIM1, DNAJC9, RBBP7, CENPX, BAG5, H3C1, RRAS, LARS1, NDUFC2, WDR73, SIVA1, SELENOW, PHACTR4, TLN2, GLS, SLC40A1, PCLAF, EPM2AIP1, UGDH, MUC5B, UNC13B, PKP3, SH3BP4, NAA16, NOTCH1, CEACAM7, CDKN3, SERINC2, FAM3D, RAC1, PPIP5K2, PFKP, TCP1, H2AC11, SOD3, CAPG, NADSYN1, SQSTM1, SET, TBCC, MUC5AC, CYB561A3, PPP1R14D, S100P, RHOD, SDR39U1, MIF, FBXW7, ATP5F1A, SARS2, TRA2B, STARD10, MAP7, RABAC1, BRI3BP, CHMP2B, AOC1, ZNF296, PTPRR, TOPBP1, STK24, XPO1, PPARGC1B, CSRNP2, SLC9A1, FGFR4, ADRB2, ME2, PHKG2, CLCA4, MSX1, LEPROT, KDM2A, GOLGB1, PYGB, CIAO3, TCOF1, POLE4, RNASE4, DUT, GLYCTK, HNRNPU, SMIM26, TCEA1, TIMP1, YBX3, ELF3, SEMA3B, AURKA, NPIPB5, SGO2, CDKN2AIP, MBOAT2, TMEM125, CDC37, IFITM3, ITGA2, CCDC12, DNMBP, NMRK1, TRIM47, TAX1BP3, PMM2, GAS6, RAP1B, BRCA1, PRRC2C, FKBP1B, RCN3, CENPK, TRIOBP, NOM1, HELLS, LSM3, ZC3H18, CCNYL1, TMT1A, ELAPOR1, KCNK5, TAPBP, BORCS5, COMT, SEMA4B, FARP2, BZW1, NDUFAF2, MZT2A, CASD1, EPN2, AZGP1, GPX4, DUSP6, CTSH, COX17, NDRG2, TNFRSF1B, EGR3, CCSER2, CBX4, GMDS, TCEA3, LAPTM4A, GJB3, SULT1C2, KLK1, MKI67, ARPC5, MAP3K11, ABCB8, SUCLG2, ENTPD2, NUP62, EIF3J, IFNGR1, TINAGL1, DSTN, CCAR1, SOD2, COXFA4L3, ACSS2, PPP2R3C, PTPRK, MRPL14, COX7A2L, GOPC, BCL2L1, SRRM1, RARRES2, LFNG, SNRNP70, RASSF6, UGP2, CYP3A5, ACIN1, WDR27, TSTD1, DNAJB1, TAF10, UBE2L3, ZNF326, FHL2, IDH2, ANKRD37, MPST, VPS13A, VEGFA, SERPINB1, PRDX1, SIAH2, STMN1, ARPC3, SARAF, DDX60L, RBCK1, PLA2G10, GART, SLC25A23, GPRC5A, SHTN1, LSG1, WNK2, C12orf75, CKAP2, NR4A1, CHD4, TENT5C, RFK, TWF1, DYNLT1, CCDC82, TUBA1B, MYL12B, B2M, PTS, CCN1, RAB11FIP1, MT1X, UBAP2, CD55, HNRNPH3, C1orf115, CAPNS1, FCGBP, RAB5IF, PRKDC, MAVS, RTN4, SERPINB5, PCBP1, LRP10, ZNF638, REP15, SLC11A2, LTAP1, ATOX1, EPHB3, DGKD, METTL2B, ZNF844, ASRGL1, ZNF706, LRRC45, SUDS3, SURF6, PMAIP1, POP5, SLC4A2, HINT1, USP1, ABRACL, DHCR24, RHOA, DNAJA1, TFF3, RANBP1, TRAPPC10, PPP1R12B, WDR74, GAB1, CCDC18, BOD1L1, MMP15, HNRNPL, RNF223, SNRPD2, MLKL, STUB1, SYCE1L, ERN1, PPP1R1B, ATRIP, CARMIL1, H1-2, SEC61G, IER2, TMEM219, PLK1, GPRC5C, ATAD2B, SF3B2, HNRNPAB, CXCL16, RTRAF, RHOF, SERTAD1, EMSY, CD82, MYDGF, CDH3, WDR90, KRT19, DMAC2, RNF187, PPP2R5C, KIF4A, H2AC8, NDUFS8, CDCA7L, TXNDC17, PDZK1IP1, FXYD3, LGALS3BP, TMEM139, HNRNPH1, BDP1, C1orf35, PLXNB2, PFDN6, TERF1, ID4, LITAF, RAD50, MBD3, IRF3, HM13, SLC35D2, TECR, L1TD1, TET2, NSD2, ELOB, KMT2B, MTHFD1, TROAP, MGST1, SOCS1, DDX23, TICAM1, OSGEP, METTL17, S100A14, RRP8, ALDOB, UVRAG, KDM5A, SOX4, GOLIM4, DNAJC10, ARPC1A, C1QTNF12, CTR9, KIAA1191, CLDN15, PRAC1, RAB5C, ADM, MAGIX, DST, LENG9, HSPA1A, PPFIBP2, ASPM, DNMT1, PLEKHA5, TENT5A, DDX18, ENDOV, HOXA7, ANXA2, GPANK1, CNBP, ATRX, SLC39A8, PGP, MEPCE, ABCF1, TAF4B, ATAD5, AKAP9, ARHGEF38, SFT2D1, EHBP1L1, ATP6V1E1, UFM1, PRR3, RHOBTB3, IFT88, AURKB, RBM26, SMIM22, ATP5PF, POU3F1, ARHGAP26, KCNK1, NEDD8, RBM33, UBE2G2, PHF19, MCTP2, MED7, CENPW, H2BC15, AKAP17A, ERC1, ST14, CD63, TSPAN8, PCNT, ZC3H13, SLC22A23, TNRC6A, HSPA1B, CDK5RAP3, NICOL1, ARFIP2, MAP3K21, EIF5B, RAB25, SHROOM1, HRH1, SESTD1, SPTAN1, GCNT3, BIRC5, ASF1B, USP38, HEBP2, TMEM106B, TTC21B, BTAF1, ARGLU1, NHSL1, GON4L, ZFC3H1, NKTR, AK4, ITGB8, SYTL5, ITGB4, CNTRL, MYLK, NUDT4, CST3, ERBB3, RERE, CTNNA1, PTTG1IP, MUC4, SELENOS, TUBGCP6, LUC7L, RBM22, SF3B6, ING1, PMM1, NUFIP2, HNRNPA3, RNF43, JUNB, TM7SF2, ZNF207, TELO2, NDRG1, CORO1B, ATF3, STAT3, VARS1, EIF4A1, ZG16, LARP1B, PGAM1, UBE2S, PAG1, ID1, CD151, SLC20A1, CAMK2N1, RBFA, E2F3, MAP3K4, NDUFA10, TRABD2A, MIGA2, PNKP, AP1S1, CHAF1A, BCL11A, PTMS, MYO19, KLF4, LYZ, RAB9A, ODC1, LMNB2, P4HA2, RDH5, CES3, ISG20, ERLN, VTI1A, KNOP1, SPCS1, TXNIP, EXOSC10, USP48, CIDEC, ICE2, EPS8L1, NSD3, EIF4G3, JUN, BRCA2, CDC42EP5, TSPYL2, SLC8B1, PDCD6IP, DDX39B, PPFIA3, HOOK1, NR2F2, IDS, NFIC, C1orf52, ING2, PLS1, WFDC2, RBM28, TIMM13, RFC1, ANKRD18A, HLA-C, TBCD, RSL24D1, NRDC, DIS3L2, POLD2, FAM117A, CREBZF, MYB, VAT1, PLIN3, RAP1A, MNT, SMPD4, PGK1, SCML1, RBM38, CFD, NUCKS1, ALYREF, SLC75A1, HOXD1, MATCAP1, QRICH1, CKS1B, UPF3B, FOXA2, HSPBP1, SCAMP4, MAL2, HR, PRPF8, IL32, TVP23C, PRC1, TDP2, WAPL, TNFRSF21, RASD1, KDELR3, MICOS13, RBBP8NL, IFI30, PCDH1, TWF2, CHD3, QTRT1, DUSP1, EMC9, CHMP5, CDX2, PEAK1, EEF1D, ANKRD17, TRIM13, TMEM54, LRRC26, HSP90AA1, DUS1L, MAMDC4, TPR, GNL1, TRIM2, CCDC66, EWSR1, BRI3, SLC4A7, POLD4, CLIC5, NVL, HACL2, PLAUR, NUMA1, AGO3, CDK11B, TLK2, TMEM176B, COL17A1, SUGP2, GK, GOLGA8B, CEP78, UNC13D, NPIPB11, IDH1, BARD1, FAM133B, CAP1, HSD11B2, TMA16, LAMC2, RELCH, ST6GALNAC1, NRDE2, LGALS9, RNASET2, EXOC4, TAF1C, CDK13, CEP290, METRNL, GSTM3, TFDP2, KIF12, FTL, BCLAF1, ZRANB2, LDHA, WDR43, CD9, HES4, PSMB1, CAPN8, OPTN, S100PBP, CHD9, PDAP1, PLAGL1, SPPL2A, SPG7, RFC2, UTRN, HES1, GPATCH4, DBF4, TLK1, UBR2, METAP2, GBP3, ARHGAP11A, ZFAND5, METTL16, GADD45A, UBR5, GLUL, CIB1, CRYBG3, FUT6, DIAPH2, HMGCS2, GUCA2A, ORMDL2, SLC39A10, WTAP, MCM3AP, CEACAM5, MRPL16, TMX4, BUB3, PTGER4, CCNA2, ASPSCR1, INO80, GNS, CCDC112, ZNF808, ERF, ZBTB35, TRIM73, TRIM31, AASDH, DNAJC11, CWF19L2, SRI, ST3GAL4, INTS6L, LAMP2, EML4, DNAJB4, H3C8, KLHDC4, FAM76B, DHX29, SFPQ, YPEL3, MLLT3, H4C5, ITGB5, GALNT1, GBP2, MYL12A, NHERF1, TFF1, PON2, CSTB, IFT54, NAA38, PSIP1, TCERG1, SULT1B1, NHERF4, MMP28, TUBA4A, ETHE1, RHOB, HMGN3, SMC2, RNASE1, HADHA, EIF4A3, HMGB2, CSAD, TPCN1, TPMT, ANPEP, H2BC11, CXCL2, ATP9B, KMT2C, PLEKHA1, IFRD1, ACADVL, NMT1, SRBD1, GUK1, ERAP2, NSF, ATXN7L3B, ADCY6, MYO5C, GSN, NAP1L4, PHLDA3, CFDP1, CLDND2, TRIM7, NGLY1, HSD17B2, SFSWAP, DLGAP5, FSCN1, PDHA1, MEP1A, SPECC1, FKBP4, MIS18A, AGPAT2, WBP2, CKS2, OFD1, HHLA2, UGT2A3, BIRC3, DBI, DOK4, KIF1B, CTSE, ATP5MK, CNN2, H4C1, SYMPK, ENOSF1, PLBD1, SNRNP25, TMED10, PKP2, CRACR2B, U2SURP, HOXA5, TMEM256, AP2B1, NARS1, FRA10AC1, BRK1, SMPDL3A, NECTIN2, KDELR2, RSRC1, MUC1, CDHR1, CENPM, SPICE1, PRR15L, PTMA, SELENBP1, ANGPTL4, MPHOSPH9, SLC67A1, IER5L, FCGRT, KDM1A, DDX55, TDRD3, REG4, PINK1, MUC3A, MINK1, DHRS3, CREB3L1, RGMB, RSBN1L, DDIT4, POLK, ZG16B, TRIM28, RCCD1, MLXIP, SPRED1, FABP6, UGGT2, STN1, SOCS3, DHX36, MT1M, AXIN2, NOP56, UCP2, CEP164, MICAL3, BACE2, LAMTOR3, KHK, WHR1, HDAC6, DYNLT3, MSH6, SCAPER, ARHGEF10L, PLGRKT, UBE2Q2, ANLN, SMC5, HSPA9, MISP, PRKAG2, MED24, TEDC1, MAGI3, PLAAT3, NDUFV1, H1-4, TLN1, UBE2T, ZKSCAN1, ABHD5, C6orf120, KRT7, INTS6, PHLDA1, NEIL1, PLIN2, FMO5, GALNT6, TASOR2, ASXL1, UQCR11, IL33, EIF6, OVOL1, H3C3, TGS1, ECE1, DPH7, CA4, LMO7, TOMM40, APEX1, H4C2, CLSTN1, HSP90AB1, KLF10, TMEM92, NOP58, NFIA, SMARCE1, TM4SF4, PDXK, GTF3C5, CAMK1D, MTSS1, MYO10, HSPA2, DCAF5, PLPP2, CDC50A, TPX2, PHF14, PHIP, UQCC4, PPP1R13B, DUOX2, MAX, CDKN2B, GDI2, NOP10, DNAJB6, NXPE4, ECH1, FANCA, EP300, GRN, HLA-DRB1, SPINK4, EEF1E1, NXF1, TRMT1, ITPK1, HNRNPUL1, ACTR3, SUPT4H1, STAG1, VDR, YWHAQ, SLPI, NUDT1, C12orf57, NARF, SNX3, UGT2B17, JRKL, RALA, ATP6AP2, H2AC6, GPR35, TYMP, MAFB, DYNLRB1, CD81, RUVBL2, GPX2, PILRB, MSH3, GPATCH2, ECM1, CHCHD10, H4C15, JDP2, PARG, FADS3, WEE1, APOBEC1, HSD17B11, CC2D1A, DDC, AFF4, HKDC1, KRT8, JOSD2, ADH1C, TLE5, CEMIP2, GPI, H4C16, H2BC18, PTPRH, LIAS, OAS1, ETNK1, TFAM, PIAS2, ARLN, ANKS3, MPG, CMTM6, HOXA9, GCHFR, FAM3C, FHIP1B, LSR, PCMTD1, SMCO4, ATP6V1G1, ASS1, CAPRIN1, TM4SF5, TMBIM4, LEFTY1, CSDE1, MTUS1, FKBP5, ATP13A2, MAD2L1, CBX3, PRDX6, JOSD1, MICALL2, SRSF7, LIG1, ITGB1, PRRC2B, TM6SF2, HEPH, NET1, HNRNPDL, SKP1, TCTA, ARG2, SPDEF, PUM3, H2AC20, DTYMK, SNRNP200, BTG2, NBL1, SERPINE2, TRIM8, FAM204A, RNF128, H2AC14, HSPB1, EPHB2, MYADM, AKR1B10, TMEM176A, TMPO, MAT2A, BNIP3L, RRBP1, TUBB, GALNT3, TUFM, ATP1B1, KMT2A, SLC25A39, AKAP1, CEP70, DSG2, VPS8, TUBGCP2, WDR70, ZYX, PAXBP1, KNL1, ARHGEF5, MGAT4B, BRD9, CDA, AFDN, SAMD9, TCHP, HMGXB3, ATP6V1F, MSLN, BTF3, TMEM107, CDK5RAP2, RNF168, SRD5A3, CBX5, SERINC3, EFNA1, PCK1, CDKN1B, SAFB2, MYL5, CPAP, GNG12, FOXP1, PBK, DNM1L, CNBD2, DLL4, SLC25A10, FSAF1, SLC6A8, CCDC71L, PUS7L, DIPK2A, CAPN7, MALL, CCNL1, HEPACAM2, FBXO9, ANG, YY1, AKT1S1, MLPH, ENC1, STIM2, H2BC9, SRSF1, CLDN12, MYSM1, XBP1, ANKRD36B, EIF5, ARHGDIA, SPINT1, MUC17, S100A10, GNAI2, GADD45B, GADD45G, TPI1, PRR15, CFAP20, EIF4E, TRRAP, RSRC2, MCPH1, ANXA3, CCDC14, IL22RA1, SIPA1L2, SLC26A2, SDR42E2, PLCD1, ATP6V0E1, FUS, MYO7B, MCM7, PI3, H2AX, GSE1, NDUFB4, MTIF2, FNBP4, NDUFB10, DLG1, VPS53, PCNA, RABGGTB, LGALS2, CASC3, PDE8A, GPA33, ITM2C, XDH, LGMN, VPS28, NASP, TRIM44, TMEM14C, KLLN, ERN2, KIF21A, LAMA3, KNTC1, PITX2, SERP1, DDX46, H2AJ, HEXB, SURF4, MT1G, DDX10, BTG1, ARFGEF1, CLDN1, APOL2, LAMB1, KATNBL1, PRAP1, PLLP, ARHGEF40, PNISR, COX5A, PNN, KATNA1, KLF5, COX19, DHRS9, TMEM258, GALNT12, YBX1, TAX1BP1, NOC2L, MNAT1, HNRNPR, RPN2, ENY2, REEP3, NR3C2, KIFAP3, KLF6, CCDC34, EZH2, CENPE, ELOVL1, SOX9, BRD2, HOXB3, BAIAP2L1, SORBS3, OST4, TAF1D, VAV3, RAB1A, UQCRC1, CHTF18, NR5A2, ZWINT, RAB22A, SLC39A5, HK2, CDK12, ATP5MC1, IDI1, SEC13, ABCB1, CLCA1, OPA3, FGD4, APLP2, MIER3, FUCA1, HSPG2, GOLGA4, VAPA, SVIL, TMEM123, IL18, MAFF, FAM13B, BHLHE40, SKA2, CLUH, SIRAL2, AJM1, IFI27, TRMU, CDC42, HIP1R, POMP, ADAM9, BBC3, VDAC1, TCEAL4, CCDC93, EPPK1, SUPT16H, AGRN, MAPK3, OAZ1, SCP2, CHCHD7, YBX2, TRPM4, TSPAN3, LMAN2, CCNK, TLE4, ESRP2, SYP, TFCP2L1, DNAJC2, CWC25, TRNT1, RUNX1, ACTR3C, CABIN1, GPBP1, TNK2, APOBR, SMIM5, ACAA2

Column: mmc1.xlsx-Table_S7-Supplementary_Table_7_Gene_list_of_Epi-1_signature
Caption: 1, A. The clinical characteristics and endoscopic imaging of these patients are shown in **Supplementary Table 1**  Supplementary Tables 1-8
Genes (44): HMGB1, NUSAP1, ASPM, CDC20, PTTG1, PCK1, CENPF, HNRNPAB, STMN1, HEXIM1, AHI1, MED29, PLK2, CXCL3, CFTR, MAFB, TPX2, HES1, HMGB2, TAF1D, POLR2A, TUBA1B, PIK3R3, NUCLEOLIN, OLFM4, AMD1, TLN2, MLEC, MKI67, CSKMT, RND3, VEGFA, CCNB1, PLCE1, C21orf58, TOP2A, CDKN1C, PLCG2, ADH1C, HSPB1, NMRK1, FABP5, PPP1R15A, SOX4

Column: mmc1.xlsx-Table_S8-Supplementary_Table_8_Diffenentialy_expressed_genes_between_epithelia_of_TSA_and_SSL_adjusted_P_0_05_logFC_0_5
Caption: 1, A. The clinical characteristics and endoscopic imaging of these patients are shown in **Supplementary Table 1**  Supplementary Tables 1-8
Genes (166): GGT1, FHL2, RHOC, TIMP1, CXCL16, MISP, COL17A1, FXYD5, CEACAM5, POLD4, PRAC1, EPS8L1, TMEM59, CYSTM1, PRELID1, SH3BGRL3, S100A11, SMPDL3A, SERPINE2, MYL12B, RRAS, MEP1A, SLC6A8, SORL1, CLTB, PMEPA1, REG4, METRN, MZT2A, ST3GAL4, LGALS3, PI3, TSPAN3, HLA-A, C12orf75, GPX4, HSD17B2, DUOXA2, CD59, MUC12, PLAC8, B2M, LYPD8, BACE2, AGPAT2, TIMP2, CYP3A5, ISG20, CDA, PRSS22, CTSD, APOL1, S100A4, CD74, TM4SF5, HEBP2, AOC1, GPRC5A, MUC1, CFD, SDCBP2, ANXA1, GBP2, SERINC2, SLPI, SULT1C2, PRSS3, BRI3, KLK11, CLIC3, HPGD, SOD3, ALDOB, PKP3, DUOX2, CCL20, ADIRF, HLA-DRA, TFF1, PLAAT4, YPEL3, PRDX6, CEACAM6, GALNT6, ERO1A, QSOX1, SELENOP, LAMB3, LCN2, EFHD2, PRSS23, CAPN8, LGALS3BP, CEACAM7, TSPAN8, PLAAT3, VWA1, MUC17, IFI27, CCL5, EMP1, SLC40A1, FABP1, DST, LRP1, CST3, PTTG1IP, IL32, TM4SF4, LYZ, CAPG, CSTB, MMP7, TYMP, GCNT3, SQSTM1, KRT19, DAB2, CEACAM1, PYGB, VAMP8, C19orf33, PITX1, KLK10, DHRS9, CTSE, ARLN, SEMA3B, LMO7, TM4SF1, TXNDC17, PRAP1, MDK, CYP2S1, TMC5, TRIM31, TSPAN1, TGFBI, SLC28A2, FXYD3, MSLN, PSAP, GSN, ZG16B, CKB, ITGB4, S100P, CD55, MAL2, MALL, TFF2, MYOF, FTH1, MUC13, ANXA2, ISG15, IL2RG, CD164, OCIAD2, S100A10, GRN, S100A6, PDZK1IP1, CD2, SERPINB5, ABHD2
